Paper: PMC4138085
Source: Rummagene, which extracts columns of genes from supplementary tables. Genes are given as human symbols even where the study used another organism, and not in the table's order.

Column: pone.0104518.s012.xlsx-Sheet1-Appendix_5_Abbreviations
Caption: beta (Hbb). The complete list of differentially expressed genes is found in Appendix S1. **Appendix S5**  Abbreviations. (XLSX)  Click here for additional data file
Genes (384): A2M ABCC8 ACHE ADCY6 ADCYAP1 ADORA1 ADORA2A ADORA3 ADRA1D ADRB1 ADRB2 AGER AGTR1 AGTR2 AIF1 AIMP1 AKT1 ALK ALOX15 ALOX5 ANGPT2 ANXA1 AOAH AOC3 APOE AQP2 AQP4 ASIC1 ATP12A ATP2A1 ATP2A2 ATP2A3 ATP5PF ATR BCHE BCL2 BDKRB1 BDKRB2 BDNF BID BMP2 BTK C3AR1 C4A C4B C5 C5AR1 CABP1 CALCA CALR CALY CAMK2G CAMLG CASP4 CASQ1 CASQ2 CASR CCL11 CCL17 CCL18 CCL19 CCL2 CCL20 CCL21 CCL22 CCL24 CCL26 CCL3 CCL4 CCL5 CCL7 CCN1 CCN2 CCND1 CCR1 CCR2 CCR3 CCR5 CD163 CD180 CD22 CD38 CD4 CD40 CD40LG CD44 CD8A CDC25A CDC7 CDK1 CDK2 CDK4 CDT1 CEBPB CELA1 CFL2 CHIA CHRM1 CHRM2 CHRM3 CIITA CLEC7A CRH CRP CRYAB CTSB CTSS CXCL1 CXCL11 CXCL12 CXCL2 CXCL3 CXCL6 CXCL9 CXCR2 CXCR4 CYBB CYP4F3 DNASE1 DRD3 EBI3 EDN1 EDN3 EDNRB EGF ENO1 EPHX2 EPRS1 F11R F2R F2RL1 FGG FOS FPR1 FYN GADD45A GCG GJA1 GJB1 GMNN GNA11 GNAQ GNRH1 GPR55 GRB2 GRIK3 GRM1 GRM5 GSK3B GSN HCRT HGF HRC HRH3 HRH4 HTR1A HTR6 IDO1 IFNAR1 IGF1 IL10 IL10RB IL13 IL15 IL17A IL17B IL17C IL17F IL1A IL1B IL1RAP IL1RN IL21 IL4 IL4R IL5 IL6 IL9 INS IRAK2 ITGAL ITGB1 ITGB2 ITGB6 ITPR1 ITPR2 ITPR3 JPH2 KAT7 KCNA3 KCNE1 KCNIP3 KCNJ1 KCNJ10 KCNJ13 KCNJ2 KCNK1 KCNK10 KCNN4 KCNQ1 KCNQ4 KIN KLK2 KLKB1 KLRG1 KNG1 LEP LEPR LETM1 LGALS3 LIAS LIMK1 LMNB2 LTA LTA4H LTB4R LTF LY75 LY96 MAP3K5 MAPK3 MAPK8 MCM4 MCM7 MEFV MMP9 MS4A1 MT3 MTX1 MYD88 MYLK NBN NCALD NCF1 NCOA3 NEU1 NFKB1 NFKBID NFKBIZ NGF NOD1 NOD2 NOX1 NOX4 NPLOC4 NPPA NPY NR3C2 NRGN NTRK1 NTS OLR1 OPRD1 OPRK1 OPRM1 ORC6 ORM1 OXT P2RX7 P2RY1 PARK7 PAWR PDGFRB PENK PGGT1B PHLPP1 PLA2G7 PLAA PLAU PLAUR PLCE1 PLCG2 PNPLA8 POMC PPARG PPARGC1A PPP1R9B PRDX1 PREP PRKCA PRKCB PRKCG PRKCZ PRKD2 PTAFR PTGS2 PTHLH PVALB PYCARD PYY RAC1 RAD51 RAPGEF3 RASA4 RECQL REG3A REG3G RELA REN RGN RGS2 RGS5 RIPK2 RIT2 RPA1 RXRA RYR2 S100A9 S100B S100G S1PR1 S1PR3 SCG2 SDC1 SELE SELENOP SELENOS SEMA7A SERPINA1 SERPINA3 SGK1 SH3GLB1 SIGLEC1 SIRT1 SLC11A1 SLC12A1 SLC12A2 SLC18A3 SLC2A13 SLC5A7 SLC9A2 SLK SPHK1 SPRY1 SPTB SRC SRI SYK SYNJ1 TAC1 TACR3 TFB2M THBS1 THEMIS2 TICAM2 TIRAP TLR2 TLR3 TLR4 TLR5 TLR6 TLR7 TLR8 TLR9 TNFAIP6 TNFRSF1A TNFRSF1B TNFRSF4 TNFSF11 TNFSF4 TNKS2 TOLLIP TOP2B TP73 TPM3 TPSAB1 TRDN TRH TRPC1 TRPC3 TRPC6 TRPV1 TRPV2 TRPV4 UCN UCP2 ULK1 VEGFA VIP VNN1 VWF WAS WNT5A ZP3
